Paper: PMC5237800
Source: Rummagene, which extracts columns of genes from supplementary tables. Genes are given as human symbols even where the study used another organism, and not in the table's order.

Column: bcr-2016-217393.nxml--Test
Caption: (Phoenix, Arizona, USA) revealed a deficiency of the DNA repair system at multiple levels (**table 1**)  Pertinent findings of molecular profiling of the recurrent tumour performed by Caris Moleculare Intelligence (CARIS)BRCA 1BRCA2ERCC1IDH1MGMT1p19qFGFR1FGFR2PD-L1TP53EGFREGFR vIIINRAS/KRAS/HRASHer2/Neu (ERBB2)PIK3CA
Genes (10): BRCA2, CD274, EGFR, ERCC1, FGFR1, FGFR2, IDH1, MGMT, PIK3CA, TP53
